Paper: PMC9421584
Source: Rummagene, which extracts columns of genes from supplementary tables. Genes are given as human symbols even where the study used another organism, and not in the table's order.

Column: mmc2.xlsx-Sheet1-GeneName
Caption: Supplementary Data 1
Genes (989): AADAT, AAR2, AARS2, ABCB1, ABCB4, ABCC1, ABCC11, ABCC2, ABCC3, ABCD1, ABCD3, ABCF3, ABHD14B, ABHD16A, ABHD4, ABLIM3, ABRACL, ACAA1, ACAA2, ACAD11, ACAD9, ACAT1, ACLY, ACO2, ACOT12, ACOT4, ACOT8, ACOT9, ACOX1, ACOX2, ACOX3, ACP5, ACSL1, ACSM3, ACSM5, ADA2, ADAMTSL4, ADD3, ADH1A, ADH1B, ADH1C, ADHFE1, ADNP, ADRA2B, ADSS1, AGFG2, AGMO, AGPS, AGXT, AHR, AHSP, AIFM2, AK1, AK4, AK6, AKAP12, AKAP8L, AKR1B1, AKT1S1, ALDH1A1, ALDH3A2, ALDOA, AMACR, AMDHD1, ANO1, ANO10, ANXA2, AOAH, APLNR, APOA2, APOA4, APOA5, APOBEC3C, APOD, APOF, APOL3, APOM, AR, ARF4, ARF6, ARFGAP1, ARFGAP2, ARFGAP3, ARHGAP12, ARHGAP18, ARHGAP25, ARHGAP30, ARL1, ARL3, ARL6IP1, ARPC1B, ARSB, AS3MT, ASAH1, ASGR1, ASGR2, ASPG, ATF1, ATP5MK, ATP6AP2, ATP6V0A1, ATP6V0D1, ATP6V1A, ATP6V1C1, ATP6V1H, ATP7A, ATP8B1, ATXN2, ATXN3, AUP1, AZU1, BAAT, BAIAP2, BAIAP2L1, BCAM, BCAS2, BCAT1, BCCIP, BCHE, BCL2L11, BCL7A, BCO2, BDH2, BET1, BHMT2, BLVRA, BMP2K, BPTF, BTK, BZW1, C1orf53, C6orf132, C8A, C8B, CA14, CA5A, CACFD1, CACNA2D2, CALB2, CAMP, CAP2, CAPG, CAPN2, CAPN5, CARHSP1, CASKIN2, CASP3, CASP7, CASP8, CASP9, CAT, CAVIN2, CBX5, CBX8, CC2D1A, CCDC9, CCNY, CCRL2, CCT6B, CCZ1B, CD151, CD163L1, CD180, CD300LG, CD302, CD82, CD9, CDA, CDC42BPA, CDC42EP4, CDH2, CDK14, CDKN1B, CEBPZ, CELF1, CENPB, CENPF, CERS4, CES2, CES3, CGREF1, CHDH, CHERP, CHMP2B, CHST7, CIDEB, CLC, CLIP1, CLN5, CLPTM1, CMPK1, CNN1, CNN3, CNOT2, COA7, COBLL1, COIL, COL16A1, COL4A1, COL4A2, COLEC11, CORO1A, CPM, CPN1, CPVL, CPXM1, CRADD, CRIP1, CRISP3, CRKL, CROT, CRYM, CSAD, CSF1R, CSNK1D, CTNND1, CTSA, CTSC, CTSD, CTSL, CTSO, CTSS, CTTNBP2NL, CWC22, CXorf38, CYCS, CYGB, CYP1A1, CYP2C18, CYP2C9, CYP2E1, CYP2J2, CYP3A4, CYP4F12, CYP4F2, CYP4V2, CYP51A1, CYP7A1, CYP8B1, CYSTM1, D2HGDH, DAO, DBH, DBNL, DCLK1, DCTD, DCTPP1, DDAH1, DDC, DDHD2, DDI2, DDO, DDX19B, DDX3X, DDX46, DDX60, DECR2, DEFA1, DEK, DEPDC7, DHCR24, DHCR7, DHODH, DHRS4, DHRS7B, DHRS9, DHTKD1, DMGDH, DNAH5, DNAJB1, DNAJB6, DNAJC12, DNAJC25, DNAJC3, DNPH1, DOCK2, DOCK8, DOHH, DPP4, DR1, DTNA, EBP, ECI2, ECM1, EFNB1, EGFL7, EHD3, EHHADH, EIF1AX, EIF2AK2, EIF4H, EIF5, ELMO2, ELOA, ELOVL5, EMILIN2, ENO2, ENO3, ENTPD1, EPHX1, EPPK1, ERBB2, ERG28, ERGIC2, ESRRB, ESYT1, EVA1A, EXOC3L4, F11, F2, FAAH, FABP3, FABP5, FAM110C, FAM169A, FAM177A1, FBP1, FBXO6, FCHO2, FDFT1, FER, FER1L5, FERMT3, FGB, FGG, FKBP2, FKBP8, FLOT1, FLOT2, FMNL3, FMO3, FN3KRP, FNIP2, FOLR2, FOXA1, FOXO1, FRMD8, FTH1, FTL, FUBP1, FUBP3, FUNDC1, FXR1, G6PD, GAB1, GABPA, GABPB1, GALC, GALK1, GAP43, GATAD2B, GBP1, GBP4, GBP5, GCHFR, GCLM, GDE1, GDPD1, GET3, GFRA1, GFUS, GGCT, GIGYF2, GLOD5, GLRX5, GLYCTK, GM2A, GMEB1, GMPPA, GNA15, GNPAT, GNPDA1, GNS, GOLGA1, GOLPH3, GOLPH3L, GOLT1B, GPAM, GPD2, GPHN, GPKOW, GPNMB, GPR108, GPRC5C, GRB10, GRN, GRTP1, GSPT2, GSTK1, GTF2B, GTF2IRD2, GUK1, GUSB, GYG2, GZMA, GZMH, GZMK, H3-4, HAAO, HACL1, HACL2, HAL, HAO1, HAO2, HCFC1, HCK, HDAC6, HDLBP, HEBP2, HEXA, HIKESHI, HK1, HLA-DMB, HLA-DQB1, HLA-DRA, HLA-DRB1, HLA-DRB5, HMGB1, HMGCR, HMGCS1, HNF1A, HNRNPA0, HNRNPH2, HNRNPH3, HNRNPK, HNRNPM, HP1BP3, HPGDS, HPS4, HRG, HSD17B4, HSD17B6, HTATIP2, IDH2, IDI1, IFT140, IGBP1, IGF2R, IL1RN, IL33, INF2, INHBC, INPP5K, IQGAP1, IRF2BP1, IRF2BPL, ISCA1, ISCA2, ISG15, ISOC1, ISOC2, ITGA7, ITGAL, ITGAX, ITGB2, ITGB3, ITIH4, ITPRID2, IWS1, IYD, KANK3, KANK4, KCNAB2, KIAA1217, KLKB1, KMT2C, KYAT3, LACTB2, LAD1, LAMP1, LAMP2, LARP4, LCN2, LCP1, LDAH, LDHA, LDLRAP1, LETM1, LGALS3, LGALS3BP, LGALS9, LGMN, LIAS, LILRB1, LIMD1, LIPA, LIPC, LMO7, LONP2, LPCAT1, LPP, LRCH1, LRMDA, LRSAM1, LSR, LSS, LUC7L2, LUC7L3, LYVE1, LZTFL1, MAGI3, MAIP1, MAL2, MAN1C1, MANEA, MAOB, MAP1LC3A, MAP2K6, MAP3K2, MAP4K4, MAPRE2, MAPRE3, MATR3, MBD3, MBNL1, MCM2, MCM3, MCM4, MCM6, MCM7, ME1, MECP2, MED16, MERTK, MFAP5, MGMT, MICAL1, MINDY3, MKRN1, MKRN2, MLF2, MLX, MMRN2, MPC1, MPC2, MPEG1, MPG, MPP1, MRPL20, MRPL27, MRPL28, MRPL3, MRPL32, MRPL35, MRPL37, MRPL44, MRPL53, MRPS12, MRPS16, MRPS23, MRPS27, MRPS5, MSMO1, MT-ND3, MT-ND6, MTG2, MTSS1, MTUS1, MTX2, MYO1F, MYO9B, NAA10, NAAA, NADK, NAGK, NAMPT, NARS1, NCAM1, NCAM2, NCEH1, NCK2, NCKAP1L, NDUFA2, NDUFA3, NDUFA7, NDUFAF4, NDUFAF5, NDUFV3, NECAP1, NECTIN3, NEFM, NELFE, NES, NFIB, NFIC, NFKBIA, NFXL1, NKIRAS2, NLN, NONO, NOSIP, NPC2, NPEPL1, NPL, NPY, NR1H4, NR2F2, NR3C1, NRBF2, NSDHL, NT5C3A, NT5E, NTPCR, NUBP2, NUBPL, NUDCD2, NUDT12, NUDT7, NUMB, NUP35, OAS1, OAT, OCIAD2, ODAD4, OGDH, OGDHL, ORMDL3, OSBPL1A, OTUD7B, OTULIN, OXA1L, OXLD1, OXR1, PACSIN3, PADI4, PAFAH2, PAIP2B, PALLD, PALM, PALM2AKAP2, PAOX, PARD3, PARVG, PBLD, PBXIP1, PCBP1, PCBP2, PCBP3, PCDH1, PCK1, PCMTD1, PCNP, PDCD10, PDCD4, PDCD5, PDCD6IP, PDHB, PDIA4, PDK2, PDK4, PDLIM2, PDLIM5, PDXDC1, PECR, PEX1, PEX10, PEX11A, PEX11B, PEX11G, PEX12, PEX14, PEX3, PEX6, PFDN4, PFN2, PGCKA1, PGD, PGLYRP2, PHC2, PHYH, PI4K2A, PIGR, PIK3AP1, PIK3CB, PIN1, PIPOX, PKM, PLA2G12A, PLA2G15, PLA2G4C, PLA2G7, PLBD1, PLBD2, PLCG2, PLD3, PLEC, PLEKHA6, PLEKHF2, PLG, PLIN5, PLSCR4, PLVAP, PNPLA8, PNPT1, POLDIP3, POLR2K, POR, POTEJ, PPID, PPIG, PPM1K, PPP1R1A, PPP1R3G, PPP1R8, PPP2CA, PPP2R1B, PPP4R2, PPT1, PRAF2, PRCP, PRKAR2B, PRKCB, PRKCD, PRKN, PRKRA, PRPH, PRXL2A, PSAP, PSIP1, PSMB10, PSME3IP1, PTAFR, PTBP1, PTBP2, PTGS1, PTPRC, PTPRS, PUDP, PUM1, PUM2, PVALB, PXMP2, PXMP4, PXN, PYURF, PZP, QTRT2, RAB17, RAB3D, RANBP3, RAP2B, RASIP1, RBM10, RBM14, RBM15, RBM6, RBMS1, RBMXL1, RBSN, RENBP, REPS2, RETSAT, RFC1, RGL2, RIN3, RMDN2, RNASE2, RNASE6, RNF130, RNF7, RNLS, RNPS1, RPRD2, RRAS2, RTKN, RTN3, RWDD4, RXRA, S100A12, S100A8, S100A9, SAMHD1, SARNP, SCARB2, SCD, SCFD1, SCGN, SCP2, SCYL3, SDCBP, SDF2L1, SDHA, SDHAF3, SDHB, SDSL, SEPTIN9, SERINC3, SERPINB6, SERPINC1, SERPIND1, SERPINF2, SETD7, SGCE, SH3BP1, SIAE, SKAP2, SLAIN2, SLC10A1, SLC11A2, SLC12A7, SLC15A3, SLC15A4, SLC16A3, SLC16A7, SLC17A3, SLC22A3, SLC22A7, SLC25A17, SLC25A24, SLC25A25, SLC25A3, SLC26A11, SLC27A3, SLC29A1, SLC35F6, SLC37A2, SLC40A1, SLC43A2, SLC66A2, SLFN5, SMAD3, SMAP2, SMARCE1, SMIM20, SMPDL3A, SMTN, SNAP29, SNCG, SNRPA, SNX15, SNX18, SORBS1, SORBS3, SORT1, SOWAHC, SOX11, SOX6, SPAG7, SPAST, SPATS2L, SPG11, SPTLC1, SQLE, SRA1, SRCIN1, SRPRA, SRR, SRRM1, SRSF1, SRSF10, SRSF4, SRSF6, SRSF7, ST3GAL6, ST6GAL1, ST6GALNAC2, STAM, STAM2, STEEP1, STK17B, STK26, STK38, STK38L, STX17, STX3, STX5, STXBP2, SULT1A1, SULT1B1, SUN2, SWAP70, SYBU, SYNM, SYNPO, SYNPO2, TAF3, TAP1, TAP2, TARDBP, TBCA, TBCC, TBCEL, TBXAS1, TCEA1, TCEA3, TDO2, TFE3, TFR2, TGFB1I1, TH, THEMIS2, TIA1, TIAL1, TIGAR, TIMM8B, TJAP1, TJP2, TKT, TM4SF4, TM7SF2, TMCO1, TMED5, TMEM135, TMEM245, TMEM258, TMEM263, TMEM41A, TMOD1, TMOD2, TMPO, TMX2, TNRC6B, TNS1, TOLLIP, TOM1, TOM1L2, TPD52L1, TPPP2, TRA2A, TRA2B, TRABD, TRIM21, TRIM22, TRIM28, TRIM4, TRIM55, TRIP4, TRPT1, TRPV2, TSPAN9, TSTD1, TTC36, TTC9C, TTR, TUBA4A, TUBB2A, TUBB3, TUBB4A, TXN, TXNRD1, TXNRD3, TYW1, U2AF1, UAP1L1, UBAC2, UBAP2L, UBE2F, UBFD1, UBL5, UBQLN1, UBXN6, UBXN7, UGT1A6, UGT1A9, UGT2B15, UGT2B4, UNC119B, UPF3B, UQCC1, VAT1L, VCAM1, VDAC2, VDAC3, VPS25, VPS4B, VWA8, WAS, WASHC3, WBP2, WDR19, WFS1, YAP1, ZBTB7B, ZC3H11B, ZC3H14, ZCCHC24, ZFAND1, ZFYVE19, ZFYVE26, ZGPAT, ZKSCAN1, ZMPSTE24, ZMYM3, ZNF326, ZNF451, ZNF511, ZNF706, ZNHIT6, ZNRF2

Column: mmc4.xlsx-Sheet1-GeneName
Caption: Supplementary Data 3
Genes (896): A1CF, A2M, AARS1, ABCB11, ABCC1, ABCC3, ABLIM3, ACAA1, ACAT1, ACBD5, ACIN1, ACO2, ACOX1, ACOX2, ACSL1, ACTB, ACTN4, ACYP2, ADAM17, ADAMTSL4, ADAR, ADD1, ADD3, ADGRA2, ADH1B, ADI1, AFDN, AFF4, AFTPH, AGL, AGPS, AGXT, AHNAK, AHSG, AIF1, AIFM1, AJUBA, AK4, AKAP12, AKAP13, AKR1A1, AKR1C1, AKR1D1, AKT1S1, AKT2, ALB, ALDH1A1, ALDH1L1, ALDH3A2, ALDOA, ALDOB, ALKBH5, ALS2, ANP32B, ANXA1, ANXA2, ANXA4, ANXA6, APIP, APOB, APOC1, APOD, AR, ARFGAP2, ARFGEF1, ARHGAP5, ARHGDIA, ARHGEF11, ARHGEF2, ARHGEF40, ARHGEF5, ARHGEF6, ARL6IP1, ARVCF, ASAH1, ASL, ATG16L2, ATP1A1, ATP2A2, ATP5F1A, ATP5F1B, ATP8A1, ATXN1, ATXN1L, BCAP31, BCAR1, BCL10, BCL2L13, BCLAF1, BCR, BHMT, BHMT2, BLTP1, BLTP3A, BLVRB, BNIP2, BNIP3, BNIP3L, BPTF, BTF3L4, BZW1, C11orf52, C1R, C3, C5AR1, CALCOCO2, CALD1, CALM3, CAMK2D, CAMK2G, CANX, CAP1, CAP2, CAPG, CARHSP1, CARS1, CASC3, CASKIN2, CAT, CAVIN2, CBX3, CBX5, CBX8, CCDC102A, CCDC6, CCDC88A, CCNK, CCNT2, CCNY, CCT2, CD2AP, CD99, CDAN1, CDC42BPA, CDC42EP1, CDK11B, CDK13, CDK16, CDK17, CDK18, CDK7, CDK9, CDKN1B, CDS2, CENPA, CEP350, CERS2, CERT1, CES1, CES2, CFL1, CGN, CHAMP1, CHCHD3, CHD2, CHD4, CHGB, CHP1, CISD1, CLASP1, CLASP2, CLASRP, CLCC1, CLDN2, CLIC6, CLINT1, CLMN, CLN6, CLTC, CNKSR3, CNOT12, COBL, COBLL1, COIL, COPB2, CORO7, CP, CPS1, CPSF7, CRK, CROT, CRTC3, CRYBG3, CTNND1, CTPS2, CTSD, CTSS, CTSZ, CTTN, CXADR, CYB5A, CYB5R1, CYBA, CYP1A2, CYP2C8, CYP3A4, CYP51A1, DAB2IP, DAO, DCAF11, DCP1B, DCXR, DDA1, DDRGK1, DDX19B, DDX23, DDX54, DECR2, DEF6, DENND1A, DENND4B, DES, DHCR24, DHCR7, DHRS7, DHTKD1, DHX9, DKC1, DLD, DMGDH, DMTN, DMXL1, DOCK2, DOCK4, DPM1, DTNA, DTNB, DTX3L, DYRK1B, ECH1, ECI2, EEF2K, EHBP1, EHD2, EHHADH, EIF2A, EIF2AK4, EIF2B5, EIF3B, EIF3C, EIF4B, EIF4EBP1, EIF4ENIF1, EIF4G1, EIF4G2, EIF4G3, ELF1, ELL2, EML3, ENO1, EPB41L1, EPB41L3, EPHX1, EPPK1, EPS15, EPS8L2, ERF, ERMP1, ERRFI1, ESRP2, ESYT1, ETFA, EXOC2, EXOC4, EXOC7, F11R, FABP1, FAM169A, FAM171A1, FAM186B, FAM234A, FARP1, FARSA, FASN, FCER1G, FCHO2, FGA, FHOD1, FIP1L1, FIS1, FKBP15, FKBP4, FLII, FLNA, FLNB, FMNL1, FMO3, FMO5, FNBP4, FOXA1, FOXK1, FRK, FRMD4A, FTH1, FTL, FXYD1, GAB1, GANAB, GAP43, GAPDH, GATM, GDAP1, GGCX, GIGYF2, GLUD1, GNAS, GOLGA2, GOLGA4, GPAM, GPATCH8, GRAMD1A, GSR, GSTA1, GSTM1, GTF2I, GYS1, H1-3, H1-5, H2BC18, H2BC21, HACD3, HACL1, HADHB, HAGH, HAO1, HAO2, HARS1, HBB, HBD, HDAC7, HDAC9, HDGF, HDLBP, HEBP1, HLA-A, HLA-DRB1, HLA-DRB5, HMGA1, HMGN3, HMOX1, HNRNPA0, HNRNPA2B1, HNRNPC, HNRNPD, HNRNPK, HNRNPUL2, HOMER3, HPD, HSD17B12, HSD17B4, HSD17B6, HSDL2, HSF1, HSP90AA1, HSP90AB1, HSP90B1, HSPA12B, HSPA4, HSPA8, HSPA9, HSPB1, HSPG2, HSPH1, HTATSF1, HUWE1, ICE1, IDH1, IDH2, IFI16, IFT70A, IGFBP1, IGSF6, IKZF1, IMMT, INF2, ING5, INTS12, IQGAP1, IQGAP2, IQSEC1, IRF2BP1, IRF2BP2, IRF2BPL, IRS2, ITFG2, ITGA1, ITGA5, ITGAL, ITPR2, ITPRID2, IWS1, KANK1, KANK2, KDM5A, KIAA1671, KIF13B, KLF15, KMT2D, KRIT1, KRT18, KRT2, KRT6B, KRT7, KRT8, L1CAM, LARP1B, LARP4, LARP7, LBR, LCP1, LEMD2, LEO1, LGALS1, LILRB5, LIMA1, LIMCH1, LLGL2, LMAN2, LMNA, LMNB1, LMNB2, LMO7, LMOD1, LOC102724023, LPAR1, LRP1, LSM14A, LSP1, LSS, LUM, LYST, MACF1, MAF1, MAGIX, MAN1C1, MAP1A, MAP1B, MAP2, MAP3K11, MAP4, MAP7, MAPRE2, MARCKS, MARCKSL1, MARF1, MAST4, MATR3, MCCC1, MCM2, MDH1, MED1, MED13, MIA2, MIA3, MICAL3, MICALL1, MLLT1, MPDZ, MRC1, MSN, MT1F, MTDH, MTFR1, MTHFD1, MTHFR, MTMR12, MTSS2, MTTP, MVD, MYCT1, MYH10, MYH11, MYH14, MYH9, MYL6, MYL9, MYLK, MYO18A, MYO1C, MYO5B, MYRIP, NADK2, NAGK, NAMPT, NARS1, NASP, NBEAL1, NCK1, NCKIPSD, NCOR1, NCOR2, NDRG1, NDUFV1, NEDD4L, NELFE, NES, NF2, NFIB, NFIC, NFIX, NFX1, NGEF, NIPBL, NMT1, NOC2L, NOLC1, NOP2, NOP56, NOS3, NOTO, NPY1R, NQO2, NR3C1, NRBP1, NT5C, NUCKS1, NUCLEOLIN, NUDT5, NUMB, NUP107, NUP50, NUP98, OGDHL, OGFR, OPTN, OTC, OXR1, P4HB, PABIR1, PABPC1, PACS2, PAK4, PALLD, PALM2AKAP2, PALM3, PAPOLA, PARD3, PARN, PARP10, PARVA, PAXX, PBDC1, PBRM1, PCBP2, PCDH18, PCK1, PCK2, PCYT1A, PCYT2, PDCD4, PDCD6IP, PDE8A, PDIA6, PDLIM2, PDS5B, PEBP1, PECR, PER2, PEX11B, PEX19, PGAM1, PGK1, PGM1, PGM3, PGRMC1, PGRMC2, PHACTR2, PHB2, PHC3, PHF2, PHF8, PHKB, PHLDB1, PHLDB2, PHRF1, PHYH, PI4K2A, PIEZO1, PIGR, PIK3R5, PIPOX, PKN2, PKP2, PLCB3, PLD1, PLEC, PLEKHA5, PLEKHA6, PLEKHG3, PLS3, PLXNC1, PML, PNN, POLR2A, POMGNT1, POR, PPFIBP1, PPIG, PPP1R10, PPP1R12A, PPP1R12C, PPP1R3D, PPP1R3E, PPP1R9B, PPP2R5A, PPP2R5D, PRDX1, PRDX2, PRDX5, PRDX6, PRKACA, PRKACB, PRKAG2, PRKAR2A, PRKCA, PRKCSH, PRKRA, PROSER2, PROX1, PRP4K, PRPF40A, PRRC2C, PRXL2B, PSMB10, PSMD1, PSMD11, PSMD2, PTBP1, PTDSS1, PTDSS2, PTGES3, PTOV1, PTPN3, PTPRC, PUM1, PUM2, PURB, PXN, PYGB, PYGO2, RAB11B, RAB11FIP3, RAB12, RABEP1, RAC3, RAD23B, RAI1, RAI14, RALBP1, RALGAPA2, RALGPS2, RALY, RANBP1, RANBP10, RANBP3, RANBP9, RAP1B, RAP1GAP, RAPH1, RBM12, RBM14, RBM15, RBM15B, RBM25, RBM26, RBM33, RBM39, RBMX, RBMX2, RCN1, RCSD1, RDH16, REPS2, RFC1, RNF185, RNF216, RNF25, ROCK1, RPL10, RPL13, RPL18A, RPL3, RPL31, RPL34, RPN1, RPRD2, RPS23, RPS27, RPS3A, RPS6, RRAGC, RRAS2, RRBP1, RRP8, RSF1, RSL1D1, RSRC2, SACK1H, SAFB, SAR1A, SAR1B, SARDH, SARS1, SART1, SASH1, SCAF1, SCAF4, SCAF8, SCARF1, SCCPDH, SCP2, SCRIB, SCYL2, SEC16A, SEC16B, SEC31A, SEC62, SELENBP1, SERBP1, SERINC1, SERPINC1, SETD1A, SETD2, SF3B1, SGPP1, SGTA, SH3BP1, SH3BP5L, SH3GL1, SHANK3, SHE, SIPA1L1, SLC12A7, SLC20A2, SLC25A1, SLC27A2, SLC27A3, SLC27A5, SLC29A1, SLC39A7, SLK, SLU7, SMARCAD1, SMARCD2, SMG5, SNAP23, SND1, SNRK, SNX17, SNX33, SOD1, SORBS1, SORBS3, SOX13, SOX5, SPAG9, SPECC1, SPTAN1, SPTB, SPTBN1, SPTBN2, SRCIN1, SRP9, SRPRA, SRRM1, SRRM2, SRRT, SRSF1, SRSF10, SRSF11, SRSF6, SSB, SSH3, SSR3, STARD10, STBD1, STIM1, STIP1, STK10, STUB1, STX4, SUGT1, SYMPK, SYNE1, SYNPO, SYNPO2, SYNRG, TAB3, TACC2, TAGLN2, TAMALIN, TBC1D10A, TBC1D10B, TBC1D2B, TBC1D4, TBC1D5, TCEA1, TCEA3, TCF12, TCF20, TCOF1, TEX2, TF, TGM2, TGOLN2, THRAP3, TJAP1, TJP1, TJP2, TJP3, TLE3, TLK1, TLN1, TMSB4X, TMX1, TNS1, TNS3, TOP2B, TOR1AIP1, TP53BP2, TPI1, TPM3, TPM4, TRA2A, TRIM22, TRIM24, TRIM28, TRIP12, TRMT10C, TRRAP, TSC2, TSLIG2, TTC39B, TTR, TUBA1B, TXN, TYMP, U2SURP, UBA1, UBE2E2, UBN1, UBTF, UCKL1, UGGT1, UGP2, UGT1A9, UGT2B4, UPF1, UQCRC1, USP5, USP6NL, USP8, UTP18, VAPB, VASP, VCL, VCP, VDAC1, VIM, VPS13D, VPS4A, VTN, WAC, WBP4, WDR44, WDR7, WDR81, WIPF1, WIPI2, WRNIP1, WWC2, XPO4, YTHDC1, YWHAB, YWHAG, YWHAZ, ZC3H13, ZC3H14, ZC3H18, ZC3HAV1, ZC3HC1, ZDHHC5, ZFC3H1, ZFP36L1, ZFYVE26, ZHX2, ZKSCAN1, ZMYM4, ZMYND8, ZNF22, ZNF316, ZNF318, ZNF326, ZNF592, ZNF652, ZNF768
